Paper: PMC8193080
Gene lists read by software from the paper's tables and supplementary files (Rummagene). Names were converted to human gene symbols, whatever the organism studied; row order is not kept.

Column: fcvm-08-627380.nxml--Gene_name
Caption: fibulin 5 (FBLN5) is associated with elastic fiber assembly, wherein m6A was down methylated (**Table 6**)  DMM overlap with down-regulated DEGsSPARCL1TMEM30BDUSP1ZBTB10FGL2PCDH7KLF9FBLN5KIF5BPURA
Genes (10): BEX3, CENPB, EID1, GALNT2, H2AC6, INO80D, PEA15, PIK3C2B, RNF216, SPINT2

Column: fcvm-08-627380.nxml--Gene_symbol
Caption: fibulin 5 (FBLN5) is associated with elastic fiber assembly, wherein m6A was down methylated (**Table 6**)  DMM overlap with down-regulated DEGsSPARCL1TMEM30BDUSP1ZBTB10FGL2PCDH7KLF9FBLN5KIF5BPURA
Genes (10): CDC50B, DUSP1, FBLN5, FGL2, KIF5B, KLF9, PCDH7, PURA, SPARCL1, ZBTB10
